Paper: PMC9634000 (part 4 of 6)
Gene lists read by software from the paper's tables and supplementary files (Rummagene). Names were converted to human gene symbols, whatever the organism studied; row order is not kept.

Column: Table_1.xlsx-S2-Unnamed_123
Caption: low-risk group ( Figure 6H ). Detailed results of GSVA were listed in the **Data Files S8**  Results of GSVA for high and low-risk groups  Click here for additional data file
Genes (14): SCAMP2, DEFA1, RHOH, DEFB136, TRABD2A, MKKS, DTNB, CXCR2, MTHFD1, IL12RB1, AP3B1, ID2, IFNAR1, MTSS1

Column: Table_1.xlsx-S2-Unnamed_124
Caption: low-risk group ( Figure 6H ). Detailed results of GSVA were listed in the **Data Files S8**  Results of GSVA for high and low-risk groups  Click here for additional data file
Genes (13): SAT1, SH3BP5, IL12RB2, MNAT1, DEFA3, GPR183, RBMS1, PSMD12, HSPA1L, IFNAR2, RFXANK, CAMP, MTPN

Column: Table_1.xlsx-S2-Unnamed_125
Caption: low-risk group ( Figure 6H ). Detailed results of GSVA were listed in the **Data Files S8**  Results of GSVA for high and low-risk groups  Click here for additional data file
Genes (15): EFNA1, HOXB2, PSMB9, MRPL12, PSMD6, IL13RA1, MS4A1, MAL, CEBPB, MRTFB, DEFA5, SAMSN1, MYBL2, TNFSF10, DEFB110

Column: Table_1.xlsx-S2-Unnamed_126
Caption: low-risk group ( Figure 6H ). Detailed results of GSVA were listed in the **Data Files S8**  Results of GSVA for high and low-risk groups  Click here for additional data file
Genes (14): SAMHD1, MRPL49, TNFRSF10D, CKLF, GNA12, ZC3HAV1L, EFNB1, DEFB1, IL13RA2, GZMK, MRPL37, RAB43, SNCA, PSME3

Column: Table_1.xlsx-S2-Unnamed_127
Caption: low-risk group ( Figure 6H ). Detailed results of GSVA were listed in the **Data Files S8**  Results of GSVA for high and low-risk groups  Click here for additional data file
Genes (13): IL15RA, EMP3, NRIP3, MRPS16, ATP13A4, TNFRSF10C, GPSM3, PSMD14, IKBKG, PALM2AKAP2, DEFB103A, MOB3B, SAMD9L

Column: Table_1.xlsx-S2-Unnamed_128
Caption: low-risk group ( Figure 6H ). Detailed results of GSVA were listed in the **Data Files S8**  Results of GSVA for high and low-risk groups  Click here for additional data file
Genes (12): TNFRSF10B, MMP11, CLEC4M, MRPS28, DEFB104A, EZR, GIPC1, S1PR1, IL2RB, NKG7, ITPKB, ENPEP

Column: Table_1.xlsx-S2-Unnamed_129
Caption: low-risk group ( Figure 6H ). Detailed results of GSVA were listed in the **Data Files S8**  Results of GSVA for high and low-risk groups  Click here for additional data file
Genes (11): GIMAP4, TNFRSF10A, IL17RA, IFI30, DUSP2, EPHB2, GPLD1, MSN, S100B, DHRS9, IRF8

Column: Table_1.xlsx-S2-Unnamed_130
Caption: low-risk group ( Figure 6H ). Detailed results of GSVA were listed in the **Data Files S8**  Results of GSVA for high and low-risk groups  Click here for additional data file
Genes (13): MGME1, IL17RB, S100A9, GIMAP2, TNFRSF17, FASLG, MT1F, PROCR, CHST15, DKK1, SRM, TNIK, EPOR

Column: Table_1.xlsx-S2-Unnamed_131
Caption: low-risk group ( Figure 6H ). Detailed results of GSVA were listed in the **Data Files S8**  Results of GSVA for high and low-risk groups  Click here for additional data file
Genes (14): RAB3B, MT3, IL17RC, GFI1, DEFB4B, ADRM1, EBI3, EVC, CYB561A3, TMT1A, LPAR2, FAS, MKRN1, S100A8

Column: Table_1.xlsx-S2-Unnamed_132
Caption: low-risk group ( Figure 6H ). Detailed results of GSVA were listed in the **Data Files S8**  Results of GSVA for high and low-risk groups  Click here for additional data file
Genes (14): GBP2, ADK, EDN1, NLN, KCTD1, IL32, IL17RD, MTHFD1, BPIFB4, S100A11, EVI2B, GZMB, ECPAS, MEF2C

Column: Table_1.xlsx-S2-Unnamed_133
Caption: low-risk group ( Figure 6H ). Detailed results of GSVA were listed in the **Data Files S8**  Results of GSVA for high and low-risk groups  Click here for additional data file
Genes (14): CORO2B, MARCKS, IL17RE, EDN2, MVD, APBB1, TRPC4AP, RUNX3, CD1B, PRF1, GBP1, IFNAR1, MT1F, F13B

Column: Table_1.xlsx-S2-Unnamed_134
Caption: low-risk group ( Figure 6H ). Detailed results of GSVA were listed in the **Data Files S8**  Results of GSVA for high and low-risk groups  Click here for additional data file
Genes (13): EDN3, IL18R1, PTK2B, ARL4C, AZU1, GATA3, TNFRSF12A, CD86, CD209, MXI1, CASP3, RUBCNL, TIGD3

Column: Table_1.xlsx-S2-Unnamed_135
Caption: low-risk group ( Figure 6H ). Detailed results of GSVA were listed in the **Data Files S8**  Results of GSVA for high and low-risk groups  Click here for additional data file
Genes (13): ID2, RPS2, TPI1, BID, UBXN1, FAU, IL18RAP, MAP3K8, MYBL1, RTN3, EGF, GALT, WDR83OS

Column: Table_1.xlsx-S2-Unnamed_136
Caption: low-risk group ( Figure 6H ). Detailed results of GSVA were listed in the **Data Files S8**  Results of GSVA for high and low-risk groups  Click here for additional data file
Genes (11): IL1R1, LYN, MYBL2, LYZ, RRM2, EPGN, ERAP1, GABARAPL1, FCER1G, STX7, HAS2

Column: Table_1.xlsx-S2-Unnamed_137
Caption: low-risk group ( Figure 6H ). Detailed results of GSVA were listed in the **Data Files S8**  Results of GSVA for high and low-risk groups  Click here for additional data file
Genes (12): APOO, TAPBPL, FCGRT, CD1D, FYN, TNFRSF25, MYCBP, EPO, CREB5, IL1R2, LY86, RPS6KA1

Column: Table_1.xlsx-S2-Unnamed_138
Caption: low-risk group ( Figure 6H ). Detailed results of GSVA were listed in the **Data Files S8**  Results of GSVA for high and low-risk groups  Click here for additional data file
Genes (12): MYL6, EREG, HOXB2, RPS6KA5, HLA-DPA1, FYB1, IL1RAP, IRAG2, RNH1, FCN1, KIR2DL5A, FBXO41

Column: Table_1.xlsx-S2-Unnamed_139
Caption: low-risk group ( Figure 6H ). Detailed results of GSVA were listed in the **Data Files S8**  Results of GSVA for high and low-risk groups  Click here for additional data file
Genes (12): KLHL14, FGR, RNF149, CD2, LGALS3BP, ERAP2, MRPL37, NCOA3, FLT3LG, ESM1, IL33R, LHFPL2

Column: Table_1.xlsx-S2-Unnamed_140
Caption: low-risk group ( Figure 6H ). Detailed results of GSVA were listed in the **Data Files S8**  Results of GSVA for high and low-risk groups  Click here for additional data file
Genes (12): ADA, ULBP3, FHL2, IL36R, NLN, FAM3B, FHIT, RNF144B, LGALS9, GSTCD, RALGAPB, TMCC3

Column: Table_1.xlsx-S2-Unnamed_141
Caption: low-risk group ( Figure 6H ). Detailed results of GSVA were listed in the **Data Files S8**  Results of GSVA for high and low-risk groups  Click here for additional data file
Genes (12): HLA-DQB1, ULBP2, FBLN5, NME1, FOXO1, DIRAS3, JAKMIP1, RNF135, FAM3C, SDC1, IL20RA, LARGE2

Column: Table_1.xlsx-S2-Unnamed_142
Caption: low-risk group ( Figure 6H ). Detailed results of GSVA were listed in the **Data Files S8**  Results of GSVA for high and low-risk groups  Click here for additional data file
Genes (11): KYNU, FLI1, IL20RB, MGAT4A, FAM3D, NUDT1, EEIG1, RNF130, WDR54, CSF2RB, ULBP1

Column: Table_1.xlsx-S2-Unnamed_143
Caption: low-risk group ( Figure 6H ). Detailed results of GSVA were listed in the **Data Files S8**  Results of GSVA for high and low-risk groups  Click here for additional data file
Genes (13): RNF13, RCSD1, S100G, KLHL14, IL21R, EEIG1, DNAJC8, DUSP2, RNF138, KIR3DL3, FLT3LG, NUP107, FASLG

Column: Table_1.xlsx-S2-Unnamed_144
Caption: low-risk group ( Figure 6H ). Detailed results of GSVA were listed in the **Data Files S8**  Results of GSVA for high and low-risk groups  Click here for additional data file
Genes (12): FOLR2, DUSP16, KLF1, PSEN2, OXCT1, RMND5B, RAET1E, IL22RA1, RMDN1, RNASE6, NUTF2, FGF1

Column: Table_1.xlsx-S2-Unnamed_145
Caption: low-risk group ( Figure 6H ). Detailed results of GSVA were listed in the **Data Files S8**  Results of GSVA for high and low-risk groups  Click here for additional data file
Genes (12): RNASE1, IL22RA2, DPP4, WWP1, RAET1L, MZB1, OSBPL8, FPR1, KDM4B, CTSC, ENO1, FGF10

Column: Table_1.xlsx-S2-Unnamed_146
Caption: low-risk group ( Figure 6H ). Detailed results of GSVA were listed in the **Data Files S8**  Results of GSVA for high and low-risk groups  Click here for additional data file
Genes (12): RHOG, TARP, UBR1, KAZN, IQSEC1, FUCA1, PA2G4, HRK, MAP3K8, FGF11, DOCK9, IL23R

Column: Table_1.xlsx-S2-Unnamed_147
Caption: low-risk group ( Figure 6H ). Detailed results of GSVA were listed in the **Data Files S8**  Results of GSVA for high and low-risk groups  Click here for additional data file
Genes (12): RAET1G, RHOA, FUT4, PRC1, IL27RA, DNASE1L3, TMEM130, PAICS, NPTXR, TNFRSF18, FGF12, JUP

Column: Table_1.xlsx-S2-Unnamed_148
Caption: low-risk group ( Figure 6H ). Detailed results of GSVA were listed in the **Data Files S8**  Results of GSVA for high and low-risk groups  Click here for additional data file
Genes (12): DNAJC17, FGF13, IL1R2, FYN, IFNLR1, IL4R, JCHAIN, TESPA1, RGS10, SNX17, PBXIP1, PDIA2

Column: Table_1.xlsx-S2-Unnamed_149
Caption: low-risk group ( Figure 6H ). Detailed results of GSVA were listed in the **Data Files S8**  Results of GSVA for high and low-risk groups  Click here for additional data file
Genes (12): FGF14, MTPN, TCHHL1, JADE3, IL2RA, LDHB, PCSK7, RETREG1, G6PC1, ANXA5, KRR1, DNAJB1

Column: Table_1.xlsx-S2-Unnamed_150
Caption: low-risk group ( Figure 6H ). Detailed results of GSVA were listed in the **Data Files S8**  Results of GSVA for high and low-risk groups  Click here for additional data file
Genes (13): PDAP1, DRAM2, TINAGL1, IL2RB, CTSW, LOC105379528, TAGLN, EMC3, GBP1, FGF16, PXN, ITPR1, REN

Column: Table_1.xlsx-S2-Unnamed_151
Caption: low-risk group ( Figure 6H ). Detailed results of GSVA were listed in the **Data Files S8**  Results of GSVA for high and low-risk groups  Click here for additional data file
Genes (12): PDK2, COA5, PA2G4, IFNGR1, IL2RG, FGF17, TEAD2, ERRFI1, RELL1, FBLN5, GBP2, ITGB1

Column: Table_1.xlsx-S2-Unnamed_152
Caption: low-risk group ( Figure 6H ). Detailed results of GSVA were listed in the **Data Files S8**  Results of GSVA for high and low-risk groups  Click here for additional data file
Genes (12): GFI1, RUVBL1, RCBTB2, CITED2, IRF8, IL31RA, FGF18, MTSS1, TNFAIP3, PFKP, CISH, SLC22A17

Column: Table_1.xlsx-S2-Unnamed_153
Caption: low-risk group ( Figure 6H ). Detailed results of GSVA were listed in the **Data Files S8**  Results of GSVA for high and low-risk groups  Click here for additional data file
Genes (12): WFIKKN1, YBX3, IRF4, PFN1, RCBTB1, GFPT1, CEP41, SMAGP, SNRPD1, IL3RA, WNT10B, FGF19

Column: Table_1.xlsx-S2-Unnamed_154
Caption: low-risk group ( Figure 6H ). Detailed results of GSVA were listed in the **Data Files S8**  Results of GSVA for high and low-risk groups  Click here for additional data file
Genes (12): NCF4, GNA11, LOXL2, IL4R, CDR2, PITPNC1, LCK, WFDC2, RASSF4, FGF2, INPPL1, IMPA2

Column: Table_1.xlsx-S2-Unnamed_155
Caption: low-risk group ( Figure 6H ). Detailed results of GSVA were listed in the **Data Files S8**  Results of GSVA for high and low-risk groups  Click here for additional data file
Genes (12): FGF20, IL5RA, CDC25B, LDHB, IL6, POLE2, PIK3R1, RASSF2, GNG7, PKIG, IL4R, RBMS3

Column: Table_1.xlsx-S2-Unnamed_156
Caption: low-risk group ( Figure 6H ). Detailed results of GSVA were listed in the **Data Files S8**  Results of GSVA for high and low-risk groups  Click here for additional data file
Genes (11): SKAP2, FGF21, PLA2R1, CDC14A, MAPRE1, RARRES1, PLBD1, MEN1, CXCR3, UMODL1, IL6R

Column: Table_1.xlsx-S2-Unnamed_157
Caption: low-risk group ( Figure 6H ). Detailed results of GSVA were listed in the **Data Files S8**  Results of GSVA for high and low-risk groups  Click here for additional data file
Genes (12): TGFB1, FLT3LG, IL7R, IGLL1, RAPH1, CD96, GPR15, HSPA5, PLAUR, IMP4, FGF22, ALDH2

Column: Table_1.xlsx-S2-Unnamed_158
Caption: low-risk group ( Figure 6H ). Detailed results of GSVA were listed in the **Data Files S8**  Results of GSVA for high and low-risk groups  Click here for additional data file
Genes (10): CD6, GPR18, EMP2, CD48, FGF23, H2BC12, RAP2B, NPDC1, PLD3, PF4V1

Column: Table_1.xlsx-S2-Unnamed_159
Caption: low-risk group ( Figure 6H ). Detailed results of GSVA were listed in the **Data Files S8**  Results of GSVA for high and low-risk groups  Click here for additional data file
Genes (13): RAP1A, CD5, ANXA1, GUK1, FGF3, CXCR2, LOC102724971, CR2, IGL, GPR27, PLG, PSMD2, MMP9

Column: Table_1.xlsx-S2-Unnamed_160
Caption: low-risk group ( Figure 6H ). Detailed results of GSVA were listed in the **Data Files S8**  Results of GSVA for high and low-risk groups  Click here for additional data file
Genes (11): FGF4, ODC1, RAC2, PLOD2, IL9R, NINJ2, CD3G, ANOS1, GPR35, TXK, MET

Column: Table_1.xlsx-S2-Unnamed_161
Caption: low-risk group ( Figure 6H ). Detailed results of GSVA were listed in the **Data Files S8**  Results of GSVA for high and low-risk groups  Click here for additional data file
Genes (11): TLR4, INSR, FGF5, LHFPL2, CD3E, RAB31, IFRD2, MPP1, GRK5, MPP7, PLXNB1

Column: Table_1.xlsx-S2-Unnamed_162
Caption: low-risk group ( Figure 6H ). Detailed results of GSVA were listed in the **Data Files S8**  Results of GSVA for high and low-risk groups  Click here for additional data file
Genes (11): GRK6, LRRN3, RAB11FIP1, FGF6, TCTN1, CD3D, IFNG, KDR, LMNB2, PNN, IL7R

Column: Table_1.xlsx-S2-Unnamed_163
Caption: low-risk group ( Figure 6H ). Detailed results of GSVA were listed in the **Data Files S8**  Results of GSVA for high and low-risk groups  Click here for additional data file
Genes (11): ZAP70, LEPR, CD28, POLE2, QKI, GRN, FGF7, SPAG11B, RFXANK, PLOD2, DMXL1

Column: Table_1.xlsx-S2-Unnamed_164
Caption: low-risk group ( Figure 6H ). Detailed results of GSVA were listed in the **Data Files S8**  Results of GSVA for high and low-risk groups  Click here for additional data file
Genes (11): A2M, NCEH1, POLR3K, RASSF2, FGF8, CEP41, CD247, PYGL, LGR4, KYNU, NR3C1

Column: Table_1.xlsx-S2-Unnamed_165
Caption: low-risk group ( Figure 6H ). Detailed results of GSVA were listed in the **Data Files S8**  Results of GSVA for high and low-risk groups  Click here for additional data file
Genes (11): FGF9, CTSL, NME1, PIK3C2B, POR, PICALM, CD2, PTTG1, CAPZB, GRP, LGR5

Column: Table_1.xlsx-S2-Unnamed_166
Caption: low-risk group ( Figure 6H ). Detailed results of GSVA were listed in the **Data Files S8**  Results of GSVA for high and low-risk groups  Click here for additional data file
Genes (11): NFKB1, PTPRE, ACTL6A, VEGFD, PPIH, FUBP1, SH3GLB1, GSPT1, CDC14A, CCND2, LGR6

Column: Table_1.xlsx-S2-Unnamed_167
Caption: low-risk group ( Figure 6H ). Detailed results of GSVA were listed in the **Data Files S8**  Results of GSVA for high and low-risk groups  Click here for additional data file
Genes (11): CDC34, GYPC, PSMA7, LHCGR, CCL5, APOBEC3G, SNPH, FIGNL2, HLA-DRA, IGH, PTPRC

Column: Table_1.xlsx-S2-Unnamed_168
Caption: low-risk group ( Figure 6H ). Detailed results of GSVA were listed in the **Data Files S8**  Results of GSVA for high and low-risk groups  Click here for additional data file
Genes (13): NOL4L, FLT3LG, SNRPA1, LIFR, PSMC3, NCOA4, GZMH, IGK, CCDC25, FABP6, PTPN21, IFNGR2, CAMK4

Column: Table_1.xlsx-S2-Unnamed_169
Caption: low-risk group ( Figure 6H ). Detailed results of GSVA were listed in the **Data Files S8**  Results of GSVA for high and low-risk groups  Click here for additional data file
Genes (12): BUB1B, CBX1, LTB4R, PSMD1, ACOX1, GZMA, NOD2, BMF, RETREG1, FSHB, PSMD12, IFIT3

Column: Table_1.xlsx-S2-Unnamed_170
Caption: low-risk group ( Figure 6H ). Detailed results of GSVA were listed in the **Data Files S8**  Results of GSVA for high and low-risk groups  Click here for additional data file
Genes (12): PSMD14, GAL, MBL2, SETBP1, GZMB, MYD88, FYB1, PRRG1, IFI27, BIN2, LYAR, LTB4R2

Column: Table_1.xlsx-S2-Unnamed_171
Caption: low-risk group ( Figure 6H ). Detailed results of GSVA were listed in the **Data Files S8**  Results of GSVA for high and low-risk groups  Click here for additional data file
Genes (12): PSMD2, GZMK, HVCN1, SLC22A4, LINS1, PRPF38B, SAMD9, GALP, BEX3, PFN1, SFTPA1, LTBR

Column: Table_1.xlsx-S2-Unnamed_172
Caption: low-risk group ( Figure 6H ). Detailed results of GSVA were listed in the **Data Files S8**  Results of GSVA for high and low-risk groups  Click here for additional data file
Genes (12): BEX3, GZMM, RBP1, PTPRU, CPAP, PRKAG2, RNASE2, MC1R, GAST, MGME1, HUWE1, BCL11B

Column: Table_1.xlsx-S2-Unnamed_173
Caption: low-risk group ( Figure 6H ). Detailed results of GSVA were listed in the **Data Files S8**  Results of GSVA for high and low-risk groups  Click here for additional data file
Genes (11): BAG3, COTL1, HSPA6, GCG, TLR2, PRIMA1, PTS, SEC14L1, MC2R, FCRL1, SEM1

Column: Table_1.xlsx-S2-Unnamed_174
Caption: low-risk group ( Figure 6H ). Detailed results of GSVA were listed in the **Data Files S8**  Results of GSVA for high and low-risk groups  Click here for additional data file
Genes (11): PRDX1, SPRYD7, GDF1, MC3R, HSPA5, ACSL1, HCK, ATP1A1, PLAAT4, SLC40A1, PUS10

Column: Table_1.xlsx-S2-Unnamed_175
Caption: low-risk group ( Figure 6H ). Detailed results of GSVA were listed in the **Data Files S8**  Results of GSVA for high and low-risk groups  Click here for additional data file
Genes (11): MC4R, RBM14, ARL4C, PLAU, CD180, PLXNC1, USPL1, PPP1CC, HCLS1, HRK, GDF10

Column: Table_1.xlsx-S2-Unnamed_176
Caption: low-risk group ( Figure 6H ). Detailed results of GSVA were listed in the **Data Files S8**  Results of GSVA for high and low-risk groups  Click here for additional data file
Genes (10): MCHR1, RNF141, NCKAP1L, MRPL12, PNPO, UBN1, IL1B, ARID3A, GDF11, RBMX

Column: Table_1.xlsx-S2-Unnamed_177
Caption: low-risk group ( Figure 6H ). Detailed results of GSVA were listed in the **Data Files S8**  Results of GSVA for high and low-risk groups  Click here for additional data file
Genes (11): GDF15, ADAMTS1, PMP22, HLA-DRB5, REV3L, MCHR2, NIBAN1, CFHR2, AQP3, CD79A, PAEP

Column: Table_1.xlsx-S2-Unnamed_178
Caption: low-risk group ( Figure 6H ). Detailed results of GSVA were listed in the **Data Files S8**  Results of GSVA for high and low-risk groups  Click here for additional data file
Genes (11): HLA-DRB1, LY86, HHEX, RFC3, HJV, PLXNB1, RXRA, APOE, GLRX3, GDF2, MET

Column: Table_1.xlsx-S2-Unnamed_179
Caption: low-risk group ( Figure 6H ). Detailed results of GSVA were listed in the **Data Files S8**  Results of GSVA for high and low-risk groups  Click here for additional data file
Genes (11): APBA2, GDF3, HLA-A, MLNR, PLXDC2, MUC5AC, HLA-DRA, TNS3, DNAAF9, RNASEH2A, WSB2

Column: Table_1.xlsx-S2-Unnamed_180
Caption: low-risk group ( Figure 6H ). Detailed results of GSVA were listed in the **Data Files S8**  Results of GSVA for high and low-risk groups  Click here for additional data file
Genes (11): NUP88, MRPS16, GDF5, MPL, RNF138, HLA-DQB2, HLA-B, AQP9, PLTP, CTSS, ANXA1

Column: Table_1.xlsx-S2-Unnamed_181
Caption: low-risk group ( Figure 6H ). Detailed results of GSVA were listed in the **Data Files S8**  Results of GSVA for high and low-risk groups  Click here for additional data file
Genes (11): MTNR1A, DCLRE1B, PLN, AKTIP, GDF6, HLA-DQB1, CDIPT, HLA-DMA, TLR7, RNF41, OBP2A

Column: Table_1.xlsx-S2-Unnamed_182
Caption: low-risk group ( Figure 6H ). Detailed results of GSVA were listed in the **Data Files S8**  Results of GSVA for high and low-risk groups  Click here for additional data file
Genes (11): HLA-DMB, TMEM140, HLA-DQA2, RPN1, PLTP, MTNR1B, PLEKHF2, GDF7, ADA, HVCN1, MKKS

Column: Table_1.xlsx-S2-Unnamed_183
Caption: low-risk group ( Figure 6H ). Detailed results of GSVA were listed in the **Data Files S8**  Results of GSVA for high and low-risk groups  Click here for additional data file
Genes (11): PLEK, MX1, RRM2B, NGFR, ACVR2B, CPEB4, HLA-DQA1, HLA-DOA, GDF9, ZNF154, GLUL

Column: Table_1.xlsx-S2-Unnamed_184
Caption: low-risk group ( Figure 6H ). Detailed results of GSVA were listed in the **Data Files S8**  Results of GSVA for high and low-risk groups  Click here for additional data file
Genes (11): NXPH3, ACTN1, RUVBL1, RIGI, GDNF, HLA-DOB, SPAG17, PLCG2, NMBR, HLA-DPB1, BTLA

Column: Table_1.xlsx-S2-Unnamed_185
Caption: low-risk group ( Figure 6H ). Detailed results of GSVA were listed in the **Data Files S8**  Results of GSVA for high and low-risk groups  Click here for additional data file
Genes (10): HLA-DPA1, PLCB4, RFX5, GH1, IFNL1, NPR1, SATB1, UAP1, AAK1, MAP2K3

Column: Table_1.xlsx-S2-Unnamed_186
Caption: low-risk group ( Figure 6H ). Detailed results of GSVA were listed in the **Data Files S8**  Results of GSVA for high and low-risk groups  Click here for additional data file
Genes (10): SCD, PLBD1, COQ2, HLA-DOB, FMOD, IRF3, NPR3, GH2, ZCCHC7, HLA-DPB1

Column: Table_1.xlsx-S2-Unnamed_187
Caption: low-risk group ( Figure 6H ). Detailed results of GSVA were listed in the **Data Files S8**  Results of GSVA for high and low-risk groups  Click here for additional data file
Genes (9): SFTPA2, HLA-DQA1, CPVL, HLA-DOA, WDHD1, SDC1, PLAU, GHRH, NR0B1

Column: Table_1.xlsx-S2-Unnamed_188
Caption: low-risk group ( Figure 6H ). Detailed results of GSVA were listed in the **Data Files S8**  Results of GSVA for high and low-risk groups  Click here for additional data file
Genes (10): GHRL, PLA2G2A, CYTH1, HLX, SELENBP1, DCBLD2, NR0B2, SFTPA2, HLA-DMB, HLA-DQB1

Column: Table_1.xlsx-S2-Unnamed_189
Caption: low-risk group ( Figure 6H ). Detailed results of GSVA were listed in the **Data Files S8**  Results of GSVA for high and low-risk groups  Click here for additional data file
Genes (10): SAR1B, NR1D1, PKIB, SERPING1, LPA, GIP, HLA-DMA, TM9SF2, HLA-DRA, BTNL9

Column: Table_1.xlsx-S2-Unnamed_190
Caption: low-risk group ( Figure 6H ). Detailed results of GSVA were listed in the **Data Files S8**  Results of GSVA for high and low-risk groups  Click here for additional data file
Genes (10): NR1D2, PSMA7, PIK3R5, SFTPB, HLA-DRB1, LBP, H2BC12, CD79B, GKN1, OLIG1

Column: Table_1.xlsx-S2-Unnamed_191
Caption: low-risk group ( Figure 6H ). Detailed results of GSVA were listed in the **Data Files S8**  Results of GSVA for high and low-risk groups  Click here for additional data file
Genes (10): PSMC3, HHEX, SLC16A1, RBP4, JAZF1, PIK3IP1, HLA-E, NR1H2, CD38, GMFB

Column: Table_1.xlsx-S2-Unnamed_192
Caption: low-risk group ( Figure 6H ). Detailed results of GSVA were listed in the **Data Files S8**  Results of GSVA for high and low-risk groups  Click here for additional data file
Genes (10): SYVN1, SLC25A5, HLA-G, PIK3CG, HERPUD1, COPS6, GMFG, NR1H3, SFTPA1, MARVELD2

Column: Table_1.xlsx-S2-Unnamed_193
Caption: low-risk group ( Figure 6H ). Detailed results of GSVA were listed in the **Data Files S8**  Results of GSVA for high and low-risk groups  Click here for additional data file
Genes (10): PIK3CD, DUT, HECW2, GNRH1, NOX4, IFIT3, NR1H4, HNRNPH2, CCDC91, SLC40A1

Column: Table_1.xlsx-S2-Unnamed_194
Caption: low-risk group ( Figure 6H ). Detailed results of GSVA were listed in the **Data Files S8**  Results of GSVA for high and low-risk groups  Click here for additional data file
Genes (10): LTF, BLNK, NR1I2, GUCD1, PPIH, SLC5A3, GNRH2, PIK3AP1, HSD11B1, DCAF12

Column: Table_1.xlsx-S2-Unnamed_195
Caption: low-risk group ( Figure 6H ). Detailed results of GSVA were listed in the **Data Files S8**  Results of GSVA for high and low-risk groups  Click here for additional data file
Genes (10): GPHA2, HSPA1B, PICALM, GSTZ1, HERPUD1, SLPI, BEST1, PHF19, IFNB1, NR1I3

Column: Table_1.xlsx-S2-Unnamed_196
Caption: low-risk group ( Figure 6H ). Detailed results of GSVA were listed in the **Data Files S8**  Results of GSVA for high and low-risk groups  Click here for additional data file
Genes (10): PGM5, GSAP, HTR5A, RBP5, DTX1, DNASE1, TPM2, SMS, GPHB5, NR2C1

Column: Table_1.xlsx-S2-Unnamed_197
Caption: low-risk group ( Figure 6H ). Detailed results of GSVA were listed in the **Data Files S8**  Results of GSVA for high and low-risk groups  Click here for additional data file
Genes (10): MCTS1, RHOBTB2, GRK3, GPI, PFKFB3, ICAM2, ANK2, SMURF2, FABP7, NR2C2

Column: Table_1.xlsx-S2-Unnamed_198
Caption: low-risk group ( Figure 6H ). Detailed results of GSVA were listed in the **Data Files S8**  Results of GSVA for high and low-risk groups  Click here for additional data file
Genes (10): FABP5, NPL, NR2E1, PFKFB2, SNRPA, GNA12, EIF4EBP1, CXCR5, GREM1, ICAM3

Column: Table_1.xlsx-S2-Unnamed_199
Caption: low-risk group ( Figure 6H ). Detailed results of GSVA were listed in the **Data Files S8**  Results of GSVA for high and low-risk groups  Click here for additional data file
Genes (10): GREM2, GM2A, KLF1, FABP3, SNRPA1, PELI1, HNRNPR, NR2E3, IRF8, ITM2B

Column: Table_1.xlsx-S2-Unnamed_200
Caption: low-risk group ( Figure 6H ). Detailed results of GSVA were listed in the **Data Files S8**  Results of GSVA for high and low-risk groups  Click here for additional data file
Genes (9): SNRPB, FABP2, NR2F1, ST6GALNAC2, GLDC, IFI35, PECAM1, GRN, VPREB3

Column: Table_1.xlsx-S2-Unnamed_201
Caption: low-risk group ( Figure 6H ). Detailed results of GSVA were listed in the **Data Files S8**  Results of GSVA for high and low-risk groups  Click here for additional data file
Genes (10): SP110, TLR8, NR2F2, SNRPC, CHERP, GCNT1, FAM216A, PCSK6, GRP, FABP4

Column: Table_1.xlsx-S2-Unnamed_202
Caption: low-risk group ( Figure 6H ). Detailed results of GSVA were listed in the **Data Files S8**  Results of GSVA for high and low-risk groups  Click here for additional data file
Genes (10): TEX30, ABHD5, SLC2A1, GUCA2A, PCOLCE2, NR2F6, IFNAR2, SNRPD1, FZD5, R3HDML

Column: Table_1.xlsx-S2-Unnamed_203
Caption: low-risk group ( Figure 6H ). Detailed results of GSVA were listed in the **Data Files S8**  Results of GSVA for high and low-risk groups  Click here for additional data file
Genes (10): ABTB1, BPIFA3, CMC2, E2F5, NR3C1, IFNG, FUBP1, HAMP, SNRPE, PBRM1
